Paper: PMC7870953 (part 3 of 4)
Source: Rummagene, which extracts columns of genes from supplementary tables. Genes are given as human symbols even where the study used another organism, and not in the table's order.

Column: 41540_2021_169_MOESM6_ESM.xlsx-PAAD-Top_TFs_MRA-FET-EN; 41540_2021_169_MOESM6_ESM.xlsx-PAAD-Top_TFs_Context-specific
Caption: gene (see Methods), and ranked TFs by the number of target genes. The top 1**5**  Supplementary Data 5
Genes (100): ARX HAND2 GATA5 POU3F1 OSR1 ZNF516 FOXL1 TBX4 ATF4 ONECUT2 RFX6 NKX3-2 PRDM16 FOXC1 PPARD NFE2 SALL4 NFYB TRERF1 NFIB ZBTB7C MYCL SUB1 JDP2 GRHL3 IRF5 HOXD1 DMBX1 NR0B1 TBX6 CARHSP1 BARX1 TOX2 HMGB3 GLIS2 GLI1 HOPX SMAD7 NHLH1 FOXK2 ARID5A VTN MITF ELK1 LEF1 ZBED1 NPAS1 KLF7 ZNF189 POU5F1 LITAF PRDM8 NFE2L1 NPAS2 MXD1 TCFL5 TSC22D2 ZSCAN31 ONECUT3 E2F6 BHLHE22 ZNF114 ZBTB18 BCL11A MYRF HES4 NR1H4 MEF2B RXRA PLAGL1 TERF1 TBX15 HESX1 ZBED3 TFAP2E SREBF1 THAP12 DRGX VENTX ALX4 PKNOX1 RFX2 SOX15 GLIS3 SIM1 RARB TFEB EAF2 RUNX2 FOXJ1 MTA3 E2F5 ZIC2 TFCP2L1 TP73 YBX2 SMAD3 THRB SOX13 MAX

Column: 41540_2021_169_MOESM6_ESM.xlsx-PAAD-Top_TFs_Context-restricted
Caption: gene (see Methods), and ranked TFs by the number of target genes. The top 1**5**  Supplementary Data 5
Genes (100): PAX9 ZNF215 PLAG1 MYRF RORC GTF3A ZFP57 PREB HMGB1 HMBOX1 RFX5 CREB5 TTF1 RBPJL MTA3 CSDC2 ZBED1 ASCL2 NR1H4 GATA4 SOX13 CREB3 HEY1 SOX8 ZNF652 SSRP1 TBX3 ZNF300 PMS1 DMRTA1 VAX2 HOXB13 BARX1 RARB GATA5 AHRR GRHL3 ZNF334 PRDM8 CARHSP1 SREBF2 SUB1 NKX6-3 GSC TERF2 MTA2 CREB3L3 TSC22D1 MLX HMGB3 BMAL1 ZBTB7C PKNOX1 JDP2 ZNF280D NFE2 IRF5 TBX18 ATF5 MYCN ELF5 PTF1A SOX2 MAX GATA2 FOXP1 MLXIPL FOXI1 TP63 ETV5 ATOH1 ZNF138 TEAD4 NKX2-8 MYCL HMX3 DMBX1 SIX3 ZNF512 ATF4 MBD4 EN2 FOXO4 FOXJ1 L3MBTL4 DNAJC1 NR5A2 SOX15 BHLHA15 ZNF711 FOXC1 TP53 PAX8 NKX3-1 CDX1 HES2 NKX6-2 HOPX TFDP1 IRX3

Column: 41540_2021_169_MOESM6_ESM.xlsx-PAAD-Top_TFs_Differential_network
Caption: gene (see Methods), and ranked TFs by the number of target genes. The top 1**5**  Supplementary Data 5
Genes (99): ZNF613 SOX8 BHLHA15 KDM5D CREB3 SATB2 HOXD9 IRX3 ETV5 GATA4 HOXA6 ASCL2 GATA3 MBD4 ZNF512 TSC22D1 E2F4 CDX2 ZNF117 ZNF552 VAX2 HOXB13 ZFP57 GATA2 MYCL BMAL1 FOXC2 GSC NKX3-1 HOXB2 CDX1 PAX8 TEAD4 FOXJ1 ZNF404 ZNF343 RORC ZNF711 DLX5 NKX6-3 ZNF880 ZNF652 RARB TBX3 HOXA11 HMBOX1 HOXA4 HES2 MYB PAX9 DNAJC1 MYCN ZNF334 NKX2-8 ZNF138 FOXI1 HOXA2 ZFY ZNF418 CARHSP1 ZNF721 ZNF302 BARX1 PTF1A EN2 FOXP1 TFAP2C ZNF239 PRDM8 HEY1 ZBED2 TP53 ATOH1 ZNF683 ZNF502 ZNF300 SOX21 ELF5 BARX2 EGR4 ATF5 NKX6-2 NFE2 GATA5 TP63 SOX15 ATF4 JUN TFDP1 DMBX1 HOPX CREB5 FOXA1 HOXA5 SOX2 SREBF2 TERF2 CSDC2 SIX3

Column: 41540_2021_169_MOESM6_ESM.xlsx-PAAD-Top_TFs_Most_significant_change_in_expression
Caption: gene (see Methods), and ranked TFs by the number of target genes. The top 1**5**  Supplementary Data 5
Genes (100): ZNF675 ZNF606 ZFP30 ZNF254 ZNF626 ZNF681 ZIC3 ZNF239 HOXB2 ZNF451 NR1I3 FOXA3 RFX6 HNF4G HNF1A NR0B2 NKX6-1 ONECUT2 DLX2 FEV NKX2-2 MESP1 THAP10 ZFP69B ZNF43 MSC ZNF614 MAFF HOXB6 E2F5 TCF21 VTN MAZ ZNF682 FOXN4 ZBTB33 ZSCAN31 TFDP2 PATZ1 YBX2 HIC1 ZNF610 ZNF74 ZNF75A FOXO6 CDX2 HEYL TFAM FOXF1 ONECUT1 ZBTB35 MEIS1 FOXL1 HOXB4 ZIC1 NKX2-3 HOXA7 SOX12 GATA6 ZNF91 ISL1 HOXD13 NEUROD6 SP8 ZNF391 TERF1 MNX1 HAND2 ZNF100 ZNF322 HOXB5 FOXS1 MYRF GLI1 ZNF107 ZNF680 POU5F1 ZNF138 HOXD11 NR1H4 HNF4A GRHL3 ZNF93 LHX2 GATA4 ZNF713 ZNF714 TULP4 DMRT2 FOXA2 PDX1 ONECUT3 TBX5 NEUROD1 KAT7 ZNF736 CERS3 TFAP2C POU2F1 CERS4

Column: 41540_2021_169_MOESM6_ESM.xlsx-PAAD-Top_TFs_Simplified-InPheRNo
Caption: gene (see Methods), and ranked TFs by the number of target genes. The top 1**5**  Supplementary Data 5
Genes (100): CUX2 HOXB9 PPARG PEG3 GATA6 ZNF471 ZNF24 PITX1 FOXA3 MECOM HNF4G TUB CDX2 BMAL2 ZBED2 ZNF540 FOXM1 ZNF708 FOXA1 ZSCAN30 ZEB1 E2F2 ZNF418 TEAD3 FOSL2 ZNF510 ZNF25 MYB TCF21 RREB1 ZSCAN18 ZNF671 HOXB6 CERS4 TRPS1 ZBTB47 HOXB5 ELF3 STAT6 ETS2 CDIP1 FOSL1 EHF RUNX3 FOXQ1 DEAF1 FOXA2 ELF1 SP140L ZFP90 ZNF559 AHR RUNX1 CEBPB MYT1 ELK3 E2F8 ZHX3 VDR HMGA1 IRF1 ZNF606 ARNT2 HNF1A MYBL2 ZNF552 ETV7 ZNF404 VAX2 NFKB1 POU6F1 ELF4 HNF4A ZNF415 BATF ZNF302 TCF4 PRDM1 RELB SALL2 ZNF512 OVOL1 NR0B2 ZNF569 ZNF132 ZIC3 PLAGL2 ZNF84 CREB3L1 NFE2L3 ZNF610 ZNF181 CDX1 KLF5 ZBTB4 ETV6 TEAD4 NPAS3 HIC1 KLF15

Column: 41540_2021_169_MOESM6_ESM.xlsx-PCPG-Top_100_TFs_InPheRNo
Caption: gene (see Methods), and ranked TFs by the number of target genes. The top 1**5**  Supplementary Data 5
Genes (100): VAX2 KLF15 BHLHE41 YBX3 CERS2 TSC22D4 MEIS3 INSM1 TUB PLAGL2 ZNF25 PROX1 E2F8 ZNF552 NR1I3 RREB1 MYB SMAD9 POU2F3 ZBTB4 MYT1 BATF AFF1 MYT1L SP100 ZNF711 RARG ETV6 KLF5 MXD4 ATF1 CDIP1 FOXA3 NR5A2 AHR ARNT2 RCOR2 MYBL2 IRF6 MBD3 NFKB2 CEBPA PRDM1 PRDM8 ZHX3 ZNF281 ZNF540 NFE2L3 GATA6 FOXP4 ZNF423 TCF21 ELF4 TCF3 ZNF532 ELF3 CSDC2 NPAS3 STAT6 SOX8 GRHL2 ST18 ELF1 THRA ZBED2 ZEB1 OVOL1 PHOX2A POU6F1 HEY1 VDR RUNX1 SPDEF CEBPB ZBTB7B ZEB2 NR2F6 REST SOX5 HNF4G PEG3 SALL2 OVOL2 NEUROD6 EHF FOXQ1 TEAD3 ZNF563 CREBL2 ETV5 HOPX ZBTB47 TCF4 SIX5 FOXA1 RORC NR1H3 ZBTB42 CREB3L1 FOXP1

Column: 41540_2021_169_MOESM6_ESM.xlsx-PCPG-Top_TFs_MRA
Caption: gene (see Methods), and ranked TFs by the number of target genes. The top 1**5**  Supplementary Data 5
Genes (100): EHF EBF4 CREM HES1 HOMEZ ELF5 DDIT3 ETV1 OVOL1 CAMTA2 BATF ZFP90 HLF INSM1 TP73 PEG3 ASCL1 RORB RELA ZNF165 TGIF1 SOX5 SOHLH1 MLX ZNF423 RFX2 RXRG NHLH1 TGIF2 MYT1 HMBOX1 PITX2 ZNF287 AIRE LITAF TUB MYT1L MECOM GMEB1 BHLHA15 FEV USF2 NFATC3 ZNF584 CAMTA1 MXI1 NFKB1 POU2F3 ETV6 NPAS4 RFX3 TFCP2L1 HAND1 PHOX2B DMBX1 EGR4 CREB5 PTF1A MEIS2 MECP2 BARX2 RREB1 INSM2 FOXN4 PAX6 NEUROG2 STAT5B THAP10 POU3F1 STAT6 CDIP1 ARNT2 ZNF217 VTN ELF3 FOXQ1 GZF1 TSHZ1 NEUROD4 RHOXF1 DLX1 PHOX2A SCRT2 ZFTA IRF2 ZNF275 TEAD3 POU3F2 OVOL2 NR0B1 PLAGL1 REST TERF2 ST18 YBX2 ZXDC PKNOX2 ZFHX4 DRGX IRF4

Column: 41540_2021_169_MOESM6_ESM.xlsx-PCPG-Top_TFs_Context-restricted
Caption: gene (see Methods), and ranked TFs by the number of target genes. The top 1**5**  Supplementary Data 5
Genes (99): IRF6 SMAD9 TFAM CERS5 SOX5 PAX8 CREB3 ZNF77 ASCL1 NR0B1 ZNF676 TFE3 NFIX LITAF MBD2 HMX3 RUNX2 PRDM4 TOX NKX3-1 RARB NR5A1 NFATC4 FOXE1 KLF5 HMX1 KLF7 SMAD2 FOXO3 ESRRA MLXIPL ZNF516 MAFA SUB1 TEAD3 NFYB RXRA SOX4 BCL11B RXRG NR0B2 ZFY SHOX2 EAF2 TLX3 SOHLH1 ZNF267 SP6 SIX2 STAT6 FOXP1 HIVEP3 BMAL2 LHX6 HOXB9 DNAJC1 ZEB1 CDIP1 BMAL1 CEBPA NRL MITF MEOX1 IRX4 DMRT2 AFF3 TP53 ZNF536 LHX9 AFF2 RREB1 MLX TCF7 MYBL2 MEIS2 DLX2 ATF5 HOXC4 MTA3 BCL6 SOX9 PAX2 PHOX2A INSM1 VTN L3MBTL4 ZNF423 ZFTA IRX5 VDR TULP4 POU2F2 ZNF90 SETDB2 MYT1 HEY1 ZSCAN31 ZBTB7C HOXA4

Column: 41540_2021_169_MOESM6_ESM.xlsx-PCPG-Top_TFs_Differential_network
Caption: gene (see Methods), and ranked TFs by the number of target genes. The top 1**5**  Supplementary Data 5
Genes (99): NFATC4 VTN CREB3L4 SP6 KDM5D BMAL2 IRX5 RORB ZFP41 SIX2 NR3C1 ZNF418 ATF5 RFX1 CDIP1 NR0B1 TEAD3 NR5A1 VDR POU3F2 AFF3 ZNF267 NFYB BCL6 IRX3 NFIX PAX2 ZNF90 MAFA SOX9 ZFTA ZEB1 MEOX1 SOX5 NKX3-1 ZSCAN31 FOXP1 HOXC4 RREB1 POU2F2 HEY1 RORC SATB2 PAX8 MEIS1 SOHLH1 HOXC9 SETDB2 SMAD2 DEAF1 HOXA9 FOXE1 HOXA4 DLX1 DLX2 HOXB2 ZNF880 DNAJC1 HMX1 PHOX2A BCL11B HOXB9 HOXB4 NEUROD4 RXRG ISL1 IRF6 SOX4 MYBL2 MEIS2 ZNF749 HOXB3 ELF4 HMGA1 IRX4 KLF5 ZFPM2 AFF2 NR1D1 STAT6 ESRRA INSM1 ZNF423 DMRT2 HOXD10 SHOX2 HOXA11 ZFY ZBTB47 TCF21 MLXIPL HOXB6 ZNF676 ZNF552 SMAD9 TFE3 PITX1 NR0B2 ZBTB7C

Column: 41540_2021_169_MOESM6_ESM.xlsx-PCPG-Top_TFs_Most_significant_change_in_expression
Caption: gene (see Methods), and ranked TFs by the number of target genes. The top 1**5**  Supplementary Data 5
Genes (100): MYT1 SOX4 KLF5 HOXB2 MYCL FOXA1 IKZF3 POU6F1 SMARCC1 HOXD8 OVOL1 HNF4G TP53 NPAS4 FOXQ1 HMGB3 HOXC4 DRGX ZFTA HAND1 MXD4 INSM2 PHOX2A HMBOX1 TGIF2 CDIP1 GATA2 DDIT3 ZNF468 ZBED2 OVOL2 SIX5 EHF FEV ZIC2 FOXN1 EGR4 ZNF25 ZNF540 MYB HOXC8 HOXC6 SP8 DMBX1 KDM5B NEUROD4 ZNF331 ETV6 ZNF440 HOXD4 NR1H3 ISL1 ZFPM1 ZNF93 MYT1L ZNF710 ELF3 ETV4 THRA TUB VTN ZEB1 MECP2 RREB1 NHLH1 TBX2 NFE2L3 YBX1 ZFHX4 RUNX1 ZNF217 ST18 MEIS1 ELF1 ZNF552 TLX2 GATA3 E2F8 GRHL2 HLF EBF1 TBX20 INSM1 TEAD3 REST GRHL3 PEG3 HAND2 PROX1 ZNF28 ASCL1 TCF3 TCF4 MYBL2 TGIF1 POU3F2 TFAP2B HOXC9 ELF5 PHOX2B

Column: 41540_2021_169_MOESM6_ESM.xlsx-PCPG-Top_TFs_Simplified-InPheRNo
Caption: gene (see Methods), and ranked TFs by the number of target genes. The top 1**5**  Supplementary Data 5
Genes (100): STAT6 KLF15 ZNF165 DEAF1 MYT1L SP1 RORB ETV1 OVOL1 ZIC3 PEG3 OVOL2 IRF1 MYT1 ZNF25 ZBTB16 TGIF1 ZNF441 EHF SP100 SP140L HLF POU6F1 TEAD4 HMGA1 ZSCAN30 PITX1 ZEB2 ARNT2 ZBTB47 AHR POU3F3 ZNF404 FOXA1 ETV7 ZNF181 MYBL2 THRA NFE2L3 ZNF302 CSDC2 SOX5 SMAD9 ZSCAN18 CDIP1 RUNX3 ZHX3 POU3F2 PLAGL2 ZFP90 TUB NR2F6 GRHL2 NFKB2 MEF2C POU2F3 GATA6 ZNF471 SALL2 RUNX1 ZNF552 REST ZNF84 VDR ZNF217 ZNF569 IRF6 ZNF540 NFKB1 MECOM TEAD3 KLF5 RELB E2F8 ZNF132 SOX8 ZNF423 ZNF559 BATF PKNOX2 ZNF512 TCF4 HES2 ASCL2 ELF4 ELF1 NPAS3 ZBED2 ETV6 ZNF671 HEY1 ZBTB7B ELF3 ZEB1 RREB1 ZNF600 TEF ZBTB4 MYB MXD4

Column: 41540_2021_169_MOESM6_ESM.xlsx-PCPG-Top_TFs_Context-specific
Caption: gene (see Methods), and ranked TFs by the number of target genes. The top 1**5**  Supplementary Data 5
Genes (100): MYCL GZF1 CREB3L2 FOXD3 HSF2 ZBED1 ST18 TOX2 PKNOX1 IRF5 PRDM8 SOX15 PITX2 FOXJ1 THAP12 ELK1 TFAP2E SREBF1 NKX3-2 BCL11A NFE2L1 HAND2 ZXDC MLX HOXD1 MESP2 NFYB TP73 GATA5 FOXN3 PBX3 RFX6 SIX3 DMBX1 ZSCAN31 LITAF NFE2 TRERF1 INSM1 SUB1 ZNF516 MYT1 TFCP2L1 NR1H3 MYRF NR0B1 SMAD3 IRX2 MXI1 ZFP69 HOPX NPAS1 MEF2B TCF7L1 MYT1L JDP2 CEBPA MEF2D NFIA TUB FOXO1 FOXC1 DRGX ARX TLX2 EGR4 POU3F1 ZFTA TBX6 RARB OSR1 LEF1 SOX13 NPAS4 TBX15 HMGB3 MTA3 RXRA ZBTB33 PLAG1 MAFA NFIB CAMTA1 ZBTB18 TLX1 RFX2 GLIS3 SOHLH1 PKNOX2 EAF2 MITF TCF7 YBX2 NHLH1 SIX2 FOXN4 KLF7 TCFL5 GRHL3 FOXQ1

Column: 41540_2021_169_MOESM6_ESM.xlsx-PRAD-Top_100_TFs_InPheRNo
Caption: gene (see Methods), and ranked TFs by the number of target genes. The top 1**5**  Supplementary Data 5
Genes (100): THRB FOXP1 E2F1 E2F8 IRX4 RUNX1 FOXN2 PRDM8 ZNF524 HOXB13 ZEB2 KLF15 RCOR2 ZBTB4 ZFPM2 ZNF532 HOXC6 ZNF697 GATAD2B LHX2 ZNF563 HEY1 CEBPB ELF4 NKX3-1 GRHL2 ZNF613 SMAD9 ZBTB16 ZNF423 BHLHA15 AR NFIX SNAI2 ZNF281 AFF3 HOPX MESP1 BATF CREB3L2 NR1I3 SPDEF CREB3L4 ZNF589 CREB3L1 NSD2 MXD4 SPI1 ZNF267 ERG FOXA1 ZNF552 BHLHE41 ELK4 CUX2 KLF5 MYCN ZHX3 POU6F1 HMGA1 RORB PRDM1 HMG20B ZNF827 ZNF540 TBX3 SMAD1 DLX1 SALL2 RARG ELK3 TEAD3 ATOH8 ETV5 CSDC2 MYRF YBX3 SIX5 VDR RORC AFF1 TCF21 FOXM1 GATA2 EHF E2F2 AHR MEIS3 ZNF33B TUB ELF3 BMAL2 HSF4 FOXF1 CERS4 RERE HOXA13 ZBED2 ZBTB42 MYBL2

Column: 41540_2021_169_MOESM6_ESM.xlsx-PRAD-Top_TFs_MRA; 41540_2021_169_MOESM6_ESM.xlsx-PRAD-Top_TFs_Context-specific
Caption: gene (see Methods), and ranked TFs by the number of target genes. The top 1**5**  Supplementary Data 5
Genes (100): ZNF589 ZNF219 LEF1 ZNF189 ZBED1 ATF4 HMGXB3 CREB3L1 DMRT2 NR2C1 TSC22D2 TOX2 MYCL ZSCAN31 ARX ETV5 NFE2L1 THAP12 ZNF516 ZNF697 ZFP69 TFEB BARX1 MXI1 NFIA EAF2 DRGX SALL4 PKNOX1 RARB ERG EBF4 PBX3 MYCN ZBTB10 TBX6 FOXN3 NPAS1 ST18 RARA SUB1 GATA5 TBX15 ZBTB18 RXRA NFE2 CREB3L2 TFCP2L1 SREBF1 LITAF TCFL5 SOX13 RFX2 MYBL1 FOXO4 MAFA HOXD1 BMAL1 ARID5A TRERF1 NFX1 CUX2 NFYB NKX3-2 NFIB MEOX2 TFAP2E FOXC1 JDP2 BHLHE22 BCL11A IRF5 CARHSP1 ZXDC SOX15 ESRRG CEBPB THAP4 FOXO1 THRB MTA3 MEF2B NKX3-1 ELK1 NR3C2 MESP1 DMBX1 BHLHA15 KLF7 YBX2 CREB5 SMAD3 PRDM8 MITF NR0B1 GLIS3 TCF7 MYRF RFX6 GATA2

Column: 41540_2021_169_MOESM6_ESM.xlsx-PRAD-Top_TFs_Context-restricted
Caption: gene (see Methods), and ranked TFs by the number of target genes. The top 1**5**  Supplementary Data 5
Genes (100): SOX21 MLXIPL SIX1 SP6 SMAD6 CUX2 BARX2 CREB3L1 ATF5 PBX3 RXRG YBX2 ALX4 SP5 SALL2 SOX8 IRF6 ZNF560 HMGB3 ZNF880 SOX14 NPAS2 GRHL3 ZHX3 PRDM4 TRERF1 ISX LMX1B ELF5 PKNOX2 ATF4 ZFP69 ATOH1 HMGB2 NKX2-3 TWIST1 PITX2 RFX6 ZBTB46 HOXD8 HSF2 MTA3 TFDP2 IRX4 IRF5 PAX9 EBF2 MYB FOXJ1 FOXA2 PKNOX1 CERS4 HOXA4 GTF2IRD2B PAX8 DLX3 SREBF1 DNAJC1 E2F8 IRX2 POU6F1 CREB3 ZNF676 ARX FOXA3 TBX15 MBD4 NKX3-2 THRB TEAD2 HES2 EAF2 GTF2IRD2 UBTF GATA6 POU2F3 PPARG ALX1 ZFP57 LHX6 POU3F3 HMBOX1 FOXL1 TCF7L2 MAFB SOHLH2 FOXL2 ZFP37 TP53 TFAP2A SOX13 CDX2 FOXP1 FOXK2 MYCL HEY2 ZBTB24 ASCL1 NKX2-5 ZIC3

Column: 41540_2021_169_MOESM6_ESM.xlsx-PRAD-Top_TFs_Differential_network
Caption: gene (see Methods), and ranked TFs by the number of target genes. The top 1**5**  Supplementary Data 5
Genes (100): THRB NKX2-5 FOXA2 SOX14 ZNF875 ISX ZNF135 NKX2-3 ZNF676 HOXB9 HMGB2 PBX3 SALL2 ZIC3 GATA6 HOXB5 ZHX3 ZNF560 FEV EOMES RORB ZNF90 FOXP1 PAX9 ZNF532 HOXA9 ZNF559 POU6F1 ZNF880 RFX6 SOX21 TWIST1 PLAG1 HOXC10 CDIP1 PAX8 GFI1 SOX8 GRHL3 ZNF540 ALX1 CERS4 HOXC11 FOXA3 POU2F3 SP6 POU3F3 ZNF404 DNAJC1 VDR ASCL1 HNF1A IRX2 ZNF683 HOXA4 HOXB4 HES2 E2F8 IRX5 ZNF600 ZNF813 CUX2 MSX2 CREB3L1 ZFP69 HOXB3 ELK4 ZBED2 ZFP57 CDX2 BARX2 PITX2 NPAS2 EMX2 MLXIPL ZBTB7A LMX1B ZNF671 TBX15 SIX1 MYB FOXL2 ZFHX4 HOXD8 HOXC9 FOXL1 IRF6 TFAP2A HOXA3 HOXB8 IRX4 ZBTB24 HOXA10 HOXC13 HMBOX1 TEAD2 HMX1 ALX4 ZNF552 ATOH1

Column: 41540_2021_169_MOESM6_ESM.xlsx-PRAD-Top_TFs_Most_significant_change_in_expression
Caption: gene (see Methods), and ranked TFs by the number of target genes. The top 1**5**  Supplementary Data 5
Genes (100): ZNF589 ZNF613 ZNF227 PKNOX2 HMGA2 VDR FEV SPDEF ISL1 TCF21 AFF3 RORC HOXD13 ZNF880 ELF4 AR NFIX ZNF563 CUX2 PAX9 PGR ZNF552 ZNF615 KLF15 ELK4 SIX1 ZNF267 CREB3 SMAD9 SOX11 SP8 ZNF813 ZNF875 ZFPM2 SOX14 POU6F1 HOXB5 CERS4 MXD4 HOXA10 E2F1 HMGA1 ZNF652 CREB5 ZNF446 MYCN MESP1 HMG20B GRHL2 ZNF649 RERE DLX1 FOXA1 HOXA13 CREB3L1 HOXD10 GATA2 ISX IRX4 ZBTB42 CREB3L4 ZBTB16 HOXB6 HOXB13 ZNF610 ZNF697 E2F2 ZNF677 FOXP1 MYRF BHLHA15 BMAL2 E2F8 ZNF614 ZNF577 POU5F1B PBX3 ZNF331 RCOR2 ZNF844 HOXD11 ZFY TBX3 OSR2 NFE2 NKX3-1 PRDM8 TADA2B EAF2 EVX1 FOXF1 ZBTB10 FOXM1 KDM5D THRB HOXA11 HOXA9 HMGXB3 MYBL2 RORB

Column: 41540_2021_169_MOESM6_ESM.xlsx-PRAD-Top_TFs_Simplified-InPheRNo
Caption: gene (see Methods), and ranked TFs by the number of target genes. The top 1**5**  Supplementary Data 5
Genes (100): PKNOX2 ZNF613 KLF9 VDR GRHL2 AFF3 BATF ZNF610 ZBED2 HLF RORC RORB IRF1 RUNX1 ZNF25 ETV6 CUX2 RELB E2F8 HMGA1 E2F4 MYB E2F1 SALL2 SMAD9 ELF3 ZNF600 ZNF446 FOXA1 RFX3 MXD4 NFE2L3 HOXB5 ZNF615 TEAD4 ZSCAN30 FOXP1 FOSL1 ATOH8 GATA6 ZNF302 RUNX3 EBF4 TCF4 ZHX3 OVOL1 E2F2 SP140L CDX1 ZNF181 CDIP1 ZNF32 AHR ZEB1 ZNF540 CEBPB SPDEF CERS4 ZNF267 BMAL2 CREB3L1 NPAS3 ZNF24 ZNF827 POU6F1 MECOM PEG3 CREB3L4 ZBTB4 ZNF552 ZBTB47 ZBTB16 ZNF708 ETV4 PITX1 ZNF404 ZNF296 ZNF671 ZNF471 KLF5 ZNF559 DEAF1 ETV7 HOXB6 MYBL2 ARNT2 ELF4 ZNF132 SOX8 ZBTB7B TUB DLX1 TADA2B PLAGL2 ZSCAN18 AR KLF15 FOXM1 EHF ZBTB42

Column: 41540_2021_169_MOESM6_ESM.xlsx-READ-Top_100_TFs_InPheRNo
Caption: gene (see Methods), and ranked TFs by the number of target genes. The top 1**5**  Supplementary Data 5
Genes (100): ZSCAN18 ZBTB47 TEAD4 NKX2-1 ESRRA TP63 TUB EMX2 ZNF362 STAT6 E2F2 MYRF ASCL2 CDX2 TCF4 PLAGL2 BCL6 VAX2 ZNF25 HOXA13 CREB3L1 IRX3 CDX1 ZNF532 MNX1 CUX2 ELF3 FOXA2 ELF4 TRPS1 SOX5 NR3C1 ETS2 E2F4 HNF4G RORC BHLHE41 ZNF540 GRHL2 NFE2L3 E2F8 HEY1 AFF3 ZNF524 MYC ZBTB4 GATA6 ZFPM1 CREB3L3 HNF4A CERS4 EHF FOXE1 FOXF1 MYB ATOH1 MLXIPL TOX3 KLF5 AFF1 SALL2 FOXA1 ZEB2 FOXM1 TFAP4 NR1I2 SOX9 IKZF2 HOXB9 KLF15 TCF21 PPARG NR5A2 RREB1 SPDEF ELF1 CDIP1 FOXQ1 ESR1 ZBED2 HNF1A MYBL2 RUNX1 PPARA MLXIP ZNF512B AR RORA ZBTB7A IRF8 VDR NEUROD6 POU6F1 FOXA3 NPAS3 SATB2 OVOL1 ARNT2 PROX1 HMGA1

Column: 41540_2021_169_MOESM6_ESM.xlsx-READ-Top_TFs_MRA
Caption: gene (see Methods), and ranked TFs by the number of target genes. The top 1**5**  Supplementary Data 5
Genes (99): ARX TBX10 RFX2 GRHL3 SUB1 NFIB ELK1 MLXIPL HMGXB3 LEF1 TP73 PPARG BARX1 TFAP2E VTN PBX4 ZSCAN31 HOXD1 TCFL5 MAF HMGB3 NFIA TCF7L1 MECOM TOX2 BCL11A THAP12 DMBX1 TBX15 CREB3L2 LITAF ZBTB18 ZBED1 SOX5 FOXJ1 PRDM16 YBX2 SP6 FOXO1 TFCP2L1 TBX4 FOXC1 MAFA ZNF516 NPAS2 SATB2 NPAS1 GLIS3 FOXN3 HIVEP3 MLXIP GATA5 RFX6 NFE2 HOPX TFEB RARB CARHSP1 SIX2 JDP2 MITF ATF4 TCF7 NFYB CDX1 TCF7L2 ESRRG THRB MAX CREB5 NR1I2 EAF2 POU3F1 ELF5 FOXD2 PRDM8 FOXN4 RXRA TRERF1 TOX3 FOXO4 NKX3-2 DRGX SMAD3 VDR NR3C2 PLAGL1 SIM1 MXD1 PBX3 MYCL FOXQ1 NR0B1 RARA TBX6 SALL4 MYRF SREBF1 SOX13

Column: 41540_2021_169_MOESM6_ESM.xlsx-READ-Top_TFs_Context-restricted
Caption: gene (see Methods), and ranked TFs by the number of target genes. The top 1**5**  Supplementary Data 5
Genes (100): SOX30 HES2 TCF7L2 PRDM8 ZNF655 L3MBTL4 PTF1A IRX5 STAT5A DMRTA2 CDX1 FOXL1 HOXC11 HOXB13 LBX2 TFDP1 WT1 ZNF79 PRDM5 ZBED1 GLIS3 POU6F2 TBX10 BMAL1 DLX6 RARG ZNF215 RFX2 GATA4 RORC FOXA1 SOX14 ZNF334 OSR1 TFAP2E TP53 EN2 ZNF827 DMRT2 FOXJ1 NPAS2 PLAGL1 NR5A2 ZNF714 ELF5 GRHL3 ZNF589 ZNF70 BARX1 GRHL1 CREB3L3 NR0B2 KLF15 L3MBTL1 NEUROG2 CDIP1 MYCN HOXD13 TP73 PAX8 SIX2 YBX3 ZNF57 ZFP90 BHLHA9 ZNF512 DLX5 THRB NKX3-1 FOXH1 TEAD2 ZNF821 PAX5 IRX2 SMAD9 HLF CREB5 FOXP2 TBX19 CERS5 DMBX1 MSX2 SOX8 ETV4 TFCP2L1 SOX2 ZNF174 ID2 FOSL1 NR1I2 NR3C2 HES6 IRX3 NFE2L3 NEUROG3 SMAD3 DLX3 TFAP2C CARHSP1 HAND1

Column: 41540_2021_169_MOESM6_ESM.xlsx-READ-Top_TFs_Differential_network
Caption: gene (see Methods), and ranked TFs by the number of target genes. The top 1**5**  Supplementary Data 5
Genes (100): IRX2 BATF ZNF785 RUNX3 ZNF256 FOXA1 SOX14 TFAP2C ZFP90 HOXD8 ZNF552 ISL1 GRHL3 ZNF43 IRX5 IKZF3 POU5F1B ZNF439 DLX6 HOXD9 TP53 PAX8 ZNF880 DLX3 ZNF132 ZNF334 ZNF543 NR0B2 CREB3L3 WT1 TEAD2 HHEX IRF8 HLF HES6 ID4 HOXB4 HOXB9 DMRTA2 TBX10 IRX3 ZNF85 CDIP1 NFE2L3 STAT5A GRHL1 NEUROG3 HES2 RARG HAND1 GATA4 SOX2 SIX2 HOXC11 ETV4 NEUROG2 POU6F1 ZNF792 ZNF304 YBX3 EN2 RORC ZFY ZNF655 ZNF239 MSX2 MYCN SOX1 ZNF174 ZNF512 CARHSP1 ELF5 FOXH1 HOXB13 RUNX1 CDX1 PTF1A FOXC2 GATA3 RFX2 HOXD13 FOSL1 BARX1 THRB NKX3-1 FOXL1 TFDP1 ZNF772 ZNF714 KLF15 ZNF827 DLX5 NR5A2 GLIS3 ZBED2 ZNF589 SOX8 ZNF671 PLAGL1 ZNF528

Column: 41540_2021_169_MOESM6_ESM.xlsx-READ-Top_TFs_Most_significant_change_in_expression
Caption: gene (see Methods), and ranked TFs by the number of target genes. The top 1**5**  Supplementary Data 5
Genes (99): ISX SOX3 ZIC3 HOXB5 OVOL1 POU3F4 SIX4 ESRRA TFCP2L1 PPARG ARID3A TBX10 TRPS1 ZNF677 ZIK1 FOXA3 HOXD13 TUB ZNF304 FOXF1 CDX1 MYB CDX2 MLXIPL TLX1 AFF3 E2F8 GATA6 HOXB13 PROX1 NEUROD6 IRX1 PITX2 KLF5 NPAS2 SP6 HES6 ASCL2 E2F4 FOXE1 HNF4A NKX2-3 ZSCAN30 HOXB6 FOXD2 PDX1 NFE2L3 ZNF135 FOXA2 SATB2 ESR1 ZNF532 CERS4 BATF2 HOXA11 BCL6 ELF3 NEUROD4 MEF2A HOXB8 ZNF671 POU5F1B MECOM TFAP4 MNX1 NFIC IRX3 HOXA9 IRX6 BCL11B SALL2 GSX1 HES2 ZNF418 HNF1A CREB3L3 NR3C1 HOXB9 ATOH1 ZNF512B ZSCAN18 TCF7 ETV4 AR HNF4G TOX3 ZNF569 ZNF626 ZNF641 MYC ZNF57 VDR ETS2 FOXL1 NR1I2 ARNT2 TFAP2B PLAGL2 TFDP1

Column: 41540_2021_169_MOESM6_ESM.xlsx-READ-Top_TFs_Simplified-InPheRNo
Caption: gene (see Methods), and ranked TFs by the number of target genes. The top 1**5**  Supplementary Data 5
Genes (100): ELF3 ZNF24 HNF4G ZNF415 CDX2 ZNF135 KLF5 HOXB5 ZNF559 ETV7 ARNT2 RORB MYBL2 ZEB1 RXRG TUB HOXA3 ZSCAN18 ZBTB4 PBX1 MECOM FOXQ1 ZNF471 NPAS3 HNF4A EBF4 ETS2 ELF4 ESRRA GATA6 ESR1 ZSCAN30 ZNF302 HES2 MEF2C ZNF512B ZFP90 DEAF1 AFF3 ETV1 SP6 FOXA2 ZNF25 POU6F1 KLF15 ZNF181 E2F2 STAT6 EHF PPARG SOX5 ZNF304 CERS4 NR0B2 E2F4 TEAD4 ZBTB47 ZNF512 SALL2 ZNF610 ZNF528 TRPS1 PKNOX2 ZNF671 ZNF84 ZNF132 ZNF540 HOXB6 E2F8 PEG3 VDR NFE2L3 MYB CDIP1 ZNF532 CREB3L3 ZBTB16 ZNF569 ZNF404 ZNF600 ASCL2 HNF1A FOXA3 PLAGL2 NR1I2 CDX1 AR OVOL2 HOXB9 IRF1 TCF4 VAX2 ZNF418 NR3C1 ZNF606 BMAL2 HMGA1 PITX1 OVOL1 PDX1

Column: 41540_2021_169_MOESM6_ESM.xlsx-READ-Top_TFs_Context-specific
Caption: gene (see Methods), and ranked TFs by the number of target genes. The top 1**5**  Supplementary Data 5
Genes (99): HIVEP3 YBX2 SMAD3 RXRA NPAS1 LEF1 PPARG TOX2 MAF PBX4 SOX13 THRB ZSCAN31 FOXQ1 NFYB SUB1 SIX2 TCF7L1 THAP12 NR3C2 TCFL5 NFIB DRGX TBX4 SATB2 ARX MXD1 PBX3 HMGB3 MYCL MYRF RFX2 TFAP2E PRDM16 HOPX VDR NFE2 SREBF1 LITAF TBX15 JDP2 HMGXB3 MITF ELK1 NR1I2 DMBX1 RFX6 RARA BCL11A ATF4 TP73 TFCP2L1 SP6 TRERF1 CARHSP1 FOXD2 MLXIPL GLIS3 GATA5 TFEB BARX1 TBX10 TOX3 TCF7 VTN MAX ZNF516 FOXO4 POU3F1 MECOM FOXJ1 ZBED1 RARB NR0B1 CREB5 TBX6 NFIA PRDM8 TCF7L2 PLAGL1 FOXN4 EAF2 CREB3L2 NPAS2 SOX5 FOXO1 MAFA ESRRG MLXIP PKNOX1 NKX3-2 ELF5 CDX1 GRHL3 FOXC1 FOXN3 HOXD1 ZBTB18 SIM1

Column: 41540_2021_169_MOESM6_ESM.xlsx-SKCM-Top_100_TFs_InPheRNo
Caption: gene (see Methods), and ranked TFs by the number of target genes. The top 1**5**  Supplementary Data 5
Genes (100): CUX2 ELF1 AHR MYBL2 ZNF33B SOX5 ZNF563 STAT6 POU2F3 EHF ZHX3 ZNF552 GRHL2 ZNF423 ELF3 ZBTB42 RUNX1 NR1I3 SPI1 ZNF540 ATF1 JARID2 FOSL1 OVOL2 FOXQ1 OVOL1 TUB FOXM1 AFF1 RORC TEAD3 HEY1 EN1 FOXP1 ELF4 ARNT2 ZBED2 TP63 ZBTB16 ZBTB47 GRHL3 SNAI2 SALL2 PITX1 FOXA1 RCOR2 ETV5 CERS6 ZBTB7A HNF4G FOXN1 MECOM EMX2 CREB3L1 CDIP1 TCF4 MYB CERS2 YBX3 IRF6 SPDEF RREB1 E2F2 VDR TSC22D4 POU6F1 BMAL2 NR5A2 AR ZNF532 KLF15 HOPX GATA6 FOXA3 TCF21 HES2 BHLHE41 FOXP4 REST ZEB1 RUNX3 BHLHE40 SOX8 CERS4 MEIS3 PBX1 MBD3 ZBTB4 NFE2L3 IKZF2 VAX2 AFF3 HMGA1 CERS3 NR2F6 ZEB2 RARG TOX3 KLF5 NR3C2

Column: 41540_2021_169_MOESM6_ESM.xlsx-SKCM-Top_TFs_MRA; 41540_2021_169_MOESM6_ESM.xlsx-SKCM-Top_TFs_Context-specific
Caption: gene (see Methods), and ranked TFs by the number of target genes. The top 1**5**  Supplementary Data 5
Genes (100): NFYB RFX2 ETV5 TOX2 JDP2 ATF4 FOXC1 TFAP2E OVOL2 GRHL3 BMAL1 CREB3L2 SMAD3 NFE2L1 ZNF697 TULP4 FOXJ1 SALL4 SETDB2 NFE2 NPAS1 TRERF1 NFIA MTA3 TBX2 SOX13 HOPX ZSCAN31 FOXN3 PINX1 MAX CREM SOX15 TFEB SREBF1 LITAF DMBX1 TFCP2L1 ARID5A HES4 DRGX BNC2 RXRA MXI1 HOXD1 ZNF275 FOXO1 GATA5 GLIS3 BHLHA15 TCF7 RARA POU3F1 THAP12 TBX15 IRF5 ZBTB18 THRB CREB5 NR0B1 CEBPA TCFL5 MITF BCL11A STAT5A KLF7 PAX3 FOXD3 MAFG HIVEP3 ESRRG SUB1 RARB EAF2 MEF2B PRDM8 NFIB ZNF516 HMGXB3 MXD1 ARX SIX2 ZHX2 YBX2 ZNF710 ELK1 NR3C2 ZBED1 TP73 LEF1 MYRF TSC22D2 BARX1 PKNOX1 ALX1 CREB3L1 TBX6 CERS6 MYCL FOXO4

Column: 41540_2021_169_MOESM6_ESM.xlsx-SKCM-Top_TFs_Context-restricted
Caption: gene (see Methods), and ranked TFs by the number of target genes. The top 1**5**  Supplementary Data 5
Genes (100): LITAF FOXP1 ZNF287 HOXD1 MLXIPL TP63 TLX2 MXD1 PKNOX1 VENTX MIXL1 ELF3 CREM KLF5 NR5A2 NKX2-4 NEUROG2 ALX1 ZNF648 ZNF711 HOPX EHF ZFP57 PPARD SATB2 PAX8 ZBTB4 TFAP2E ZNF232 NFX1 TUB ATF4 ID2 SOX13 HES6 ZMIZ1 ZBTB47 FEZF1 HMG20B AHRR DMRT2 NFIL3 CEBPG CERS3 ASCL1 EBF1 CREB5 VDR HOXD10 GRHL1 ZNF589 PIAS3 IRX1 HMGXB3 FOXN1 STAT5B IRF6 RUNX1 SOHLH1 GFI1 BCL6 HOXD8 HLF TSC22D3 FOXA3 ETV4 ZFP42 ELF4 ZFHX4 ZNF630 TGIF2LX ZNF114 HES1 FOXD3 TLX1 BHLHE22 HMBOX1 GBX2 L3MBTL4 LIN28A BHLHE41 RORA ESRRB FOXO6 SALL2 SOX15 ETV6 OVOL1 TULP4 HMGB3 SMAD9 RFX8 LIN28B TBX18 CREB3L2 HEY1 LBX2 GRHL3 ZNF536 AFF1

Column: 41540_2021_169_MOESM6_ESM.xlsx-SKCM-Top_TFs_Differential_network
Caption: gene (see Methods), and ranked TFs by the number of target genes. The top 1**5**  Supplementary Data 5
Genes (100): TSC22D3 NEUROG2 POU6F1 ELF3 ZNF711 ETV4 TFAP2E ZNF22 MXD1 ALX1 HOXB2 MLXIPL EBF1 SATB2 ELF4 LIN28A POU3F2 YBX3 HES6 ZMIZ1 HOXD10 ZNF552 HOXD8 FOXA3 HEY1 ZNF334 HOPX DNAJC1 TBX20 TUB HMGB3 ID2 AFF1 KDM5D PAX8 EGR2 ZFP57 ID4 KLF5 FEZF1 HOXC8 EN2 MYBL2 GFI1 EOMES OLIG2 NR5A2 FOXP1 ZNF287 GATA4 ZFHX4 SOX2 ZNF589 FOXF1 SOHLH1 RORA ZFP42 FOSB ZBTB47 RUNX1 TBX5 HLF SALL2 ZNF827 ZNF425 GBX2 GRHL2 ZNF35 MIXL1 ETV6 BHLHE41 BCL6 PIAS3 LIN28B SMAD9 ATF4 TBX3 NFIL3 DMRT2 BHLHE40 SIX1 TLX2 NKX2-2 ZBTB4 NKX2-5 NPAS3 MECP2 VDR HOXA9 IRX3 ZNF114 SOX21 IRX1 EGR3 FOS PLAG1 FOXO6 MLXIP HMG20B MYB

Column: 41540_2021_169_MOESM6_ESM.xlsx-SKCM-Top_TFs_Most_significant_change_in_expression
Caption: gene (see Methods), and ranked TFs by the number of target genes. The top 1**5**  Supplementary Data 5
Genes (100): HOXC6 FOXD2 ZNF697 HOXC11 RORC ZNF584 HOXD4 FOXP1 DLX1 HOXD9 SETDB2 EMX2 OVOL2 NFIB FOXD3 HEY1 IRX6 MITF KLF3 ZSCAN25 EOMES HOXC9 LHX2 SUB1 SNAI2 RUNX3 EHF THRB CDIP1 BNC2 HOXC10 POU3F2 PINX1 MECOM TFAP2E EN1 ZNF711 IRX1 ZNF165 ZNF362 HOXA11 ZFAT LEF1 HMG20B TOX3 ZEB2 MLXIPL HNF4G HOXC4 POU3F3 ID2 IRF4 ID3 ZSCAN21 GBX2 ALX1 GRHL2 ARNT2 ZIC1 FOXA2 PAX3 JARID2 ZNF394 TSC22D4 JUN ZNF681 TBX2 HOXC8 GLI3 EN2 HOXA1 TFAP2A SOX13 NFYB CSDC2 ZNF33A ETV4 NR1I3 SPDEF ELF3 ZBTB16 SOX5 HOXC13 PBX1 RXRG MECP2 HOXD8 FOXJ1 POU3F1 TCF21 ZNF707 PKNOX2 ETV5 STAT5A ZBTB18 SOX8 AP5Z1 MNT IRX5 FOXA1

Column: 41540_2021_169_MOESM6_ESM.xlsx-SKCM-Top_TFs_Simplified-InPheRNo
Caption: gene (see Methods), and ranked TFs by the number of target genes. The top 1**5**  Supplementary Data 5
Genes (100): ZBTB16 PITX1 HOXB6 ELF4 TEAD3 FOXQ1 RORC ZNF540 VAX2 MYT1L POU3F2 ZBTB4 RELB OVOL2 E2F2 FOXA3 ZNF512 ZNF532 ZBTB47 DEAF1 ZSCAN30 ZEB1 ZNF25 ETV1 ETV6 HMGA1 ZBED2 FOXA1 NFE2L3 ZNF600 IRF1 ZNF471 FOXP4 SOX8 ZSCAN18 AHR ZNF217 POU6F1 ZBTB7B ETV7 STAT6 GATA6 MEF2C RORB ZNF569 ZFP90 HNF4G POU2F3 SP1 THRA FOXM1 SOX5 ELF1 HOXB9 KLF15 MBD3 MYB PKNOX2 RXRG REL RUNX1 ZEB2 SALL2 ZNF552 NPAS3 TCF4 MYBL2 TUB ZBTB42 TEAD4 PLAGL2 MYT1 NR2F6 SPDEF MECOM IRF6 GRHL2 KLF9 HEY1 ELF3 FOXP1 HES2 RREB1 CDIP1 E2F8 EHF CREB3L1 VDR OVOL1 ZNF671 NFKB1 ZNF302 PPARG MXD4 ZHX3 ASCL2 ARNT2 KLF5 FOXA2 PEG3

Column: 41540_2021_169_MOESM6_ESM.xlsx-STAD-Top_100_TFs_InPheRNo
Caption: gene (see Methods), and ranked TFs by the number of target genes. The top 1**5**  Supplementary Data 5
Genes (100): ZNF32 THAP3 TEF ZNF532 PPARG MYRF CDIP1 POU6F1 OVOL1 KLF15 PLAGL2 ZNF576 ELF4 ZBTB47 E2F8 RUNX1 ATF1 AHR SALL2 ELF3 ZBED2 TCF21 KLF5 AR ATOH1 ZNF691 ZGLP1 MECOM ZBTB20 MBD3 THAP7 PITX1 CERS5 MXD1 YBX3 HEY1 NFAT5 HNF4G YBX1 ZFPM1 FOXM1 VDR ZNF540 AFF3 ZNF512B MYT1 FOXA3 TOX3 IRF8 RREB1 HMGA1 ZNF628 NR5A2 BMAL2 TUB CEBPB RCOR2 FOXF1 UBTF NFKB2 MLXIP FOXA1 MYB ZBED4 ZNF25 NFE2L1 SP1 EHF NFE2L3 SMAD7 THAP10 ZSCAN18 FOXP1 BATF ZNF76 PRDM1 ZNF580 RORC DEAF1 NR0B2 ZNF446 CREB3L4 CUX2 NR1I2 HNF1A ZNF563 PPARA ZNF692 CREB3L1 SPDEF FOXQ1 ELF1 NPAS3 MYBL2 ZBTB4 CERS4 GATA6 ARNT2 ZBTB7A EMX2

Column: 41540_2021_169_MOESM6_ESM.xlsx-STAD-Top_TFs_MRA; 41540_2021_169_MOESM6_ESM.xlsx-STAD-Top_TFs_Context-specific
Caption: gene (see Methods), and ranked TFs by the number of target genes. The top 1**5**  Supplementary Data 5
Genes (100): MLXIPL SMARCE1 GATA4 MYRF NKX6-3 SALL4 CEBPD NKX2-3 BHLHA15 ZNF496 ARX PKNOX1 NHLH1 CEBPG MITF ST18 ZNF35 SMAD3 ZNF516 RFX2 JDP2 THAP1 SREBF2 FOXJ1 SMAD7 YBX2 NPAS2 IRF9 ESRRG THAP12 TOX2 HOXD1 TBX6 ZMIZ2 MXD1 IRF5 UBTF TCF7L2 TCFL5 ZNF143 MEF2B EAF2 MAX FOXO4 MTA2 NR0B1 TFCP2L1 HES4 HESX1 SRF SUB1 NFYB ATF7 ZBED1 TBX4 HMGB3 TBX15 NR2C1 NFX1 TOX4 ATF4 MAFG ZBTB20 SP2 STAT4 BARX1 CARHSP1 TFAP2E NPAS1 VENTX FOXK2 LITAF RXRA ZNF662 ZBTB18 RBPJ ELK1 SREBF1 FOXN3 ZXDC MAZ TP73 ZNF18 POU5F1 RARB HMGXB3 MESP2 CREBZF PLAGL1 MTA3 GATA5 TRERF1 BCL11A NFE2 NFE2L1 CEBPB POU2F2 SOX13 TBX10 CREB3
